Paper: PMC13654589
Source: Rummagene, which extracts columns of genes from supplementary tables. Genes are given as human symbols even where the study used another organism, and not in the table's order.

Column: v1.xml-TABLE_5-Gene
Genes (5): APOLD1, ARSG, CEBPB, MKNK2, RPH3A

Column: DataSheet1.pdf-0-Gene
Genes (18): APOLD1, ARSG, CEBPB, CRYBA2, ELMO1, GALNT15, ID3, ITFG2, KRTAP10-11, MAEL, MKNK2, PLA2G4A, RPH3A, SDR16C5, SELENOP, TRIM17, TYRP1, ZNF721
